Paper: PMC12142029
Source: Rummagene, which extracts columns of genes from supplementary tables. Genes are given as human symbols even where the study used another organism, and not in the table's order.

Column: jitc-13-5-s001.docx-2-Antigen
Genes (16): BCL6, CD22, CD24, CD27, CD274, CD38, CD40, CD5, CD79B, CD81, CR2, CXCR5, FAS, IL10, MME, SDC1
